Paper: PMC12659123 (part 1 of 4)
Gene lists read by software from the paper's tables and supplementary files (Rummagene). Names were converted to human gene symbols, whatever the organism studied; row order is not kept.

Column: 12864_2025_12285_MOESM5_ESM.xlsx-A_CD14_Mono-gene
Genes (182): ASCL2 ATF4 ATF5 BACH1 BACH2 BATF BCL11A BCL11B BCL6 CEBPA CEBPB CEBPD CEBPE CEBPG CIC CREB3L1 DBP DBX2 DDIT3 DUXA EBF1 ELF2 ELF5 ENO1 ESR1 ESR2 ESRRA ESRRB ESRRG ETS2 ETV6 FOS FOSB FOSL1 FOSL2 GLI1 HAND1 HAND2 HBP1 HDX HHEX HIC2 HIVEP1 HIVEP2 HIVEP3 HLF HNF4A HNF4G HOXA2 HOXA5 HOXB1 HOXB4 HOXC5 HOXD3 HSF2 IKZF1 IKZF4 IRF1 IRF4 IRX2 IRX5 JDP2 JUN JUNB JUND KLF12 MAF MAFA MAFB MAFF MAFG MAFK MEF2B MEIS1 MITF MYB MYPOP MZF1 NAIF1 NEUROG1 NEUROG2 NEUROG3 NFE2 NFE2L1 NFE2L2 NFE2L3 NFIA NFIB NFIC NFIL3 NFIX NFKB1 NFKB2 NR1H2 NR1H3 NR1H4 NR1I2 NR1I3 NR2C1 NR2E1 NR2F1 NR2F2 NR2F6 NR3C1 NR3C2 NR4A1 NR4A2 NR4A3 NR5A1 NR5A2 NR6A1 NRL PAX2 PAX8 PGR PITX2 PPARD PPARG PTF1A RARA RARB RARG RBPJ REL RELA RELB RHOXF1 RXRA RXRB RXRG SCX SMAD1 SMAD2 SMAD4 SMAD9 SMARCC1 SOX1 SOX8 SPI1 SPIB SPIC SREBF2 SRF STAT1 STAT2 STAT3 STAT6 TCF15 TCF21 TEAD1 TEAD3 TEAD4 TEF TFAP2B TFAP2C TFAP4 TFCP2L1 THAP12 THRA THRB TOPORS TP53 TP63 TP73 UBP1 XBP1 YBX2 YBX3 ZBTB18 ZBTB3 ZBTB42 ZBTB6 ZFY ZIC3 ZNF263 ZNF274 ZNF333 ZNF354C ZNF410 ZNF423 ZNF76 ZSCAN10

Column: 12864_2025_12285_MOESM5_ESM.xlsx-B_CD16_Mono-gene
Genes (88): ATF4 ATF5 BCL11A BCL11B CEBPA CEBPB CEBPD CEBPE CEBPG CIC DUXA ELF2 ELF5 ESR1 ESR2 ESRRA ESRRB ESRRG ETV6 FOS FOSL1 HLF HNF4A HNF4G HOXA5 HOXC5 IRF4 JUNB JUND KLF1 KLF12 KLF3 MAF MAFF MAFK MEF2A MEF2B MEF2D MITF NFE2 NFE2L2 NFKB1 NR1H2 NR1H3 NR1H4 NR1I2 NR1I3 NR2C1 NR2E1 NR2F1 NR2F2 NR2F6 NR4A1 NR4A2 NR4A3 NR5A1 NR5A2 NR6A1 NRL PITX2 POU3F4 RARA RARB RBPJ RXRA RXRB RXRG SMAD1 SMAD4 SMARCC1 SOX8 SPI1 SPIB SPIC SRF STAT2 STAT6 TEF TFAP2C TFCP2L1 THRA THRB TOPORS ZFY ZIC3 ZNF333 ZSCAN10 ZSCAN26

Column: 12864_2025_12285_MOESM5_ESM.xlsx-C_Naïve_B-gene
Genes (349): AP5Z1 AR ARID3A ARID3B ARID3C ARNT2 ASCL1 ASCL2 ATOH1 ATOH8 BARHL2 BARX2 BCL11A BCL11B BHLHE22 BHLHE40 BHLHE41 BPTF CDX2 CENPB CLOCK CPEB1 CTCF CTCFL CUX2 CXXC1 DLX1 DLX5 DMRTC2 DNMT1 E2F1 E2F2 E2F4 E2F5 E2F7 E2F8 EBF1 EGR1 EGR2 EGR3 EGR4 ELF1 ELF5 EMX1 EMX2 EN1 EN2 EPAS1 ETV2 FERD3L FEZF1 FEZF2 FIGLA FOXA1 FOXA2 FOXA3 FOXB1 FOXB2 FOXC1 FOXC2 FOXD1 FOXD2 FOXD3 FOXD4 FOXD4L1 FOXD4L3 FOXD4L4 FOXD4L5 FOXD4L6 FOXE1 FOXE3 FOXF1 FOXF2 FOXG1 FOXI1 FOXI2 FOXJ1 FOXJ2 FOXJ3 FOXK1 FOXK2 FOXL1 FOXL2 FOXM1 FOXN2 FOXN3 FOXO1 FOXO3 FOXO4 FOXO6 FOXP1 FOXP2 FOXP3 FOXP4 FOXQ1 FOXS1 FUBP1 GATA1 GATA2 GATA4 GLI3 GLIS1 GLIS3 GMEB1 GMEB2 GSX1 GSX2 HES1 HES2 HLX HMBOX1 HMG20B HNF1A HOMEZ HOXA1 HOXA13 HOXA4 HOXA9 HOXB2 HOXB3 HOXB5 HOXB7 HOXB8 HOXB9 HOXC10 HOXC11 HOXC12 HOXC13 HOXC6 HOXC9 HOXD10 HOXD11 HOXD12 HOXD13 HOXD4 HOXD8 ID3 ID4 INSM1 IRF1 IRF2 IRF3 IRF4 IRF5 IRF6 IRF7 IRF8 IRF9 ISL1 KDM2B KLF1 KLF11 KLF14 KLF15 KLF16 KLF3 KLF4 KLF5 KLF6 KMT2A LBX1 LHX1 LHX2 LHX3 LHX4 LHX5 LIN54 LMO2 LMX1A LMX1B LYL1 MBD2 MECP2 MEF2A MEF2B MEF2C MEF2D MEIS2 MEIS3 MEOX1 MEOX2 MESP1 MESP2 MGA MIXL1 MNX1 MSC MYBL2 MYF5 MYF6 MYOD1 MYOG MYRF NANOG NANOGP8 NEUROD1 NEUROD4 NEUROD6 NFATC1 NFATC2 NFATC3 NFKB2 NHLH1 NHLH2 NOTO NPAS4 NR0B1 NRF1 ONECUT1 ONECUT2 ONECUT3 OSR1 OSR2 OTX1 PATZ1 PAX1 PAX2 PAX3 PAX4 PAX5 PAX6 PAX8 PAX9 PDX1 PKNOX1 PKNOX2 PLAG1 PLAGL1 POU2F1 POU2F2 POU2F3 POU3F3 POU3F4 POU4F3 POU5F1 POU5F1B POU6F1 POU6F2 PRDM1 PRDM16 PRDM4 PRRX1 PTF1A RAX RELA RELB RFX1 RFX5 RFX6 RFX7 RFX8 RREB1 SCRT1 SCRT2 SIX1 SIX2 SIX3 SIX4 SIX5 SIX6 SMAD5 SMARCC2 SNAI1 SNAI2 SNAI3 SOHLH2 SOX11 SOX3 SOX30 SOX4 SOX5 SOX6 SOX7 SP1 SP2 SP3 SP5 SP6 SP7 SP8 SP9 SPI1 SPIB SPIC SRY STAT2 TAL1 TAL2 TBP TBPL2 TBX1 TBX15 TBX18 TBX19 TBX20 TBX22 TBX4 TBX5 TCF12 TCF21 TCF23 TCF3 TCF4 TCFL5 TFAP2D TFAP4 TGIF1 TGIF2 TGIF2LX TGIF2LY TLX2 TWIST1 VAX1 VAX2 VDR VENTX VSX2 VTN WT1 ZBTB1 ZBTB12 ZBTB14 ZBTB18 ZBTB33 ZBTB4 ZBTB42 ZBTB7A ZBTB7B ZBTB7C ZEB1 ZFHX2 ZFHX3 ZIC2 ZIC4 ZIC5 ZKSCAN1 ZNF148 ZNF202 ZNF219 ZNF281 ZNF32 ZNF35 ZNF350 ZNF423 ZNF683 ZNF713 ZNF740 ZNF784 ZSCAN4

Column: 12864_2025_12285_MOESM5_ESM.xlsx-D_Memory_B-gene
Genes (278): ARID3A ARID3B ARID3C ASCL1 ASCL2 ATOH1 ATOH8 BARHL2 BARX2 BCL11A BCL11B BHLHA15 BHLHE22 BHLHE23 BPTF CPEB1 CREM CTCF CTCFL CUX2 CXXC1 DLX1 DMRTC2 DNMT1 E2F1 EBF1 EGR1 EGR2 EGR3 EGR4 ELF1 ELF5 EN2 EOMES EPAS1 EVX2 FERD3L FEZF1 FEZF2 FIGLA FOXA2 FOXB1 FOXB2 FOXC1 FOXD2 FOXF1 FOXI1 FOXI2 FOXK2 FOXL1 FOXM1 FOXO4 FOXO6 FOXP2 FUBP1 GATA1 GATA4 GLI2 GLI3 GMEB1 GRHL1 GSX1 GSX2 HES2 HLX HMBOX1 HMG20B HNF1A HOMEZ HOXA1 HOXA13 HOXA4 HOXA9 HOXB2 HOXB5 HOXB7 HOXC11 HOXC13 HOXD10 HOXD11 HOXD13 HOXD8 ID3 ID4 INSM1 IRF1 IRF2 IRF3 IRF4 IRF5 IRF6 IRF7 IRF8 IRF9 ISL1 KDM2B KLF1 KLF11 KLF14 KLF16 KLF3 KLF6 KMT2A LBX1 LHX1 LHX2 LHX4 LHX5 LIN54 LMO2 LMX1A LMX1B LYL1 MEF2A MEF2B MEF2C MEF2D MEIS1 MEIS2 MEIS3 MEOX1 MESP1 MESP2 MGA MIXL1 MLX MLXIP MNT MNX1 MSC MYBL2 MYF5 MYF6 MYOD1 MYOG NANOG NEUROD1 NEUROD2 NEUROD4 NEUROD6 NEUROG2 NEUROG3 NFATC2 NFATC3 NFKB2 NHLH1 NHLH2 NOTO NPAS4 NR1I2 NR2E3 NRF1 OLIG1 OLIG2 OSR1 OSR2 PAX1 PAX2 PAX3 PAX4 PAX5 PAX6 PAX8 PAX9 PDX1 PKNOX1 PKNOX2 PLAGL1 POU1F1 POU2F1 POU2F2 POU2F3 POU3F3 POU3F4 POU5F1 POU5F1B POU6F2 PRDM1 PRRX1 PTF1A RELA RELB RFX1 RFX5 RFX6 RFX7 RFX8 RREB1 RUNX2 SCRT1 SCRT2 SCX SIX1 SIX2 SIX3 SIX4 SIX5 SIX6 SMAD3 SMAD5 SMARCC2 SNAI1 SNAI2 SNAI3 SOHLH2 SP1 SP2 SP3 SP4 SP5 SP6 SPI1 SPIB SPIC SREBF2 SRY STAT2 TAL1 TAL2 TBP TBR1 TBX1 TBX10 TBX15 TBX18 TBX2 TBX20 TBX22 TBX3 TBX4 TBX5 TCF12 TCF15 TCF21 TCF23 TCF3 TCF4 TFAP2A TFAP2D TFAP4 TGIF1 TGIF2 TGIF2LX TGIF2LY TWIST1 TWIST2 VAX1 VAX2 VDR VENTX VSX2 VTN WT1 ZBTB1 ZBTB12 ZBTB14 ZBTB18 ZBTB33 ZBTB42 ZBTB47 ZBTB7A ZBTB7B ZBTB7C ZEB1 ZFHX3 ZIC2 ZIC4 ZKSCAN1 ZNF281 ZNF35 ZNF423 ZNF589 ZNF652 ZNF683 ZNF740 ZNF784 ZSCAN16 ZSCAN4

Column: 12864_2025_12285_MOESM5_ESM.xlsx-E_Naïve_CD8_T-gene
Genes (284): AIRE AP5Z1 ARID2 ARID3A ARID3B ARID3C ARID5A ARID5B ATOH8 BARHL2 BARX1 BPTF CDX1 CDX2 CDX4 CEBPZ CENPB CPEB1 CRX CTCF CTCFL CUX1 CUX2 CXXC1 DMBX1 DMRTC2 DNMT1 DPRX DUX4 E2F1 E2F2 E2F3 E2F4 E2F5 E2F6 E2F7 E2F8 EGR1 EGR2 EGR3 EGR4 ELF1 ELF4 ELK1 ELK3 ELK4 EPAS1 ERF ERG ETS1 ETV1 ETV2 ETV3 ETV4 ETV5 FEV FEZF1 FEZF2 FIGLA FLI1 FOXA2 FOXA3 FOXB1 FOXB2 FOXC1 FOXC2 FOXD1 FOXD2 FOXD3 FOXD4 FOXD4L1 FOXD4L3 FOXD4L4 FOXD4L5 FOXD4L6 FOXE1 FOXE3 FOXF1 FOXF2 FOXG1 FOXI1 FOXI2 FOXJ1 FOXJ2 FOXJ3 FOXK1 FOXK2 FOXL2 FOXM1 FOXN2 FOXN3 FOXO1 FOXO3 FOXO4 FOXO6 FOXP1 FOXP2 FOXP3 FOXP4 FOXQ1 FOXS1 FUBP1 GABPA GATA1 GATA2 GATA3 GATA4 GATA5 GATA6 GCM2 GSC GSX2 HES4 HIF1A HINFP HMG20B HMX1 HMX2 HMX3 HNF1A HOMEZ HOXA11 HOXA13 HOXA9 HOXB6 HOXB7 HOXB8 HOXB9 HOXC10 HOXC11 HOXC12 HOXC13 HOXC6 HOXC9 HOXD1 HOXD10 HOXD11 HOXD12 HOXD13 HOXD4 HSFY1 HSFY2 ID3 ID4 KLF10 KLF11 KLF13 KLF14 KLF15 KLF16 KLF2 KLF4 KLF5 KLF6 KLF7 KLF9 KMT2A LEF1 LHX3 LHX8 LIN54 LMO2 LMX1A LMX1B MECOM MECP2 MESP1 MESP2 MIXL1 MNX1 MYBL1 MYBL2 MYOD1 NFATC1 NFATC3 NFATC4 NFYA NFYB NFYC NR2C2 NRF1 ONECUT1 ONECUT2 ONECUT3 OTX1 OTX2 PAX7 PBX2 PBX3 PBX4 POU3F1 POU3F2 POU3F3 POU4F1 POU6F1 PRDM16 RFX1 RFX2 RFX3 RFX4 RFX7 RFX8 RREB1 RUNX2 RUNX3 SCRT1 SCRT2 SIX1 SIX2 SIX4 SIX5 SIX6 SMAD5 SMARCC2 SNAI1 SNAI2 SOHLH2 SOX11 SOX12 SOX15 SOX18 SOX3 SOX30 SOX4 SOX5 SOX6 SOX7 SP1 SP2 SP3 SP4 SP5 SP6 SP7 SP8 SP9 SPDEF SRY TBX15 TBX18 TBX22 TBX4 TBX5 TCF3 TCF4 TCF7 TCF7L1 TCF7L2 TCFL5 TFDP1 TFDP2 TFDP3 TWIST1 VAX1 VENTX VTN WT1 YY1 YY2 ZBED1 ZBTB1 ZBTB14 ZBTB33 ZBTB4 ZBTB47 ZBTB7A ZBTB7B ZBTB7C ZEB1 ZFP42 ZHX1 ZIC4 ZKSCAN1 ZNF143 ZNF148 ZNF219 ZNF232 ZNF281 ZNF35 ZNF384 ZNF652 ZNF713 ZNF740 ZNF784

Column: 12864_2025_12285_MOESM5_ESM.xlsx-F_Naïve_CD4_T-gene
Genes (350): AIRE ALX1 AP5Z1 ARID2 ARID3A ARID3B ARID3C ARID5A ARID5B ARNT ARX ATF1 ATF2 ATF3 ATF7 ATOH8 BARHL1 BARHL2 BARX1 BHLHE40 BHLHE41 BMAL2 BPTF CDX1 CDX2 CDX4 CEBPZ CENPB CPEB1 CREB1 CRX CTCF CTCFL CUX1 CUX2 CXXC1 DMBX1 DMRTC2 DNMT1 DPRX DUX4 E2F1 E2F2 E2F3 E2F4 E2F5 E2F6 E2F7 E2F8 E4F1 EGR1 EGR2 EGR3 EGR4 EHF ELF1 ELF3 ELF4 ELK1 ELK3 ELK4 EPAS1 ERF ERG ETS1 ETV1 ETV2 ETV3 ETV4 ETV5 FEV FEZF1 FEZF2 FIGLA FLI1 FOXA2 FOXA3 FOXB1 FOXB2 FOXC1 FOXC2 FOXD1 FOXD2 FOXD3 FOXD4 FOXD4L1 FOXD4L3 FOXD4L4 FOXD4L5 FOXD4L6 FOXE1 FOXE3 FOXF1 FOXF2 FOXG1 FOXI1 FOXI2 FOXJ1 FOXJ2 FOXJ3 FOXK1 FOXK2 FOXL1 FOXL2 FOXM1 FOXN2 FOXN3 FOXO1 FOXO3 FOXO4 FOXO6 FOXP1 FOXP2 FOXP3 FOXP4 FOXQ1 FOXS1 FUBP1 GABPA GATA1 GATA2 GATA3 GATA4 GATA5 GATA6 GCM2 GLIS1 GLIS2 GLIS3 GMEB1 GMEB2 GRHL1 GSC GSC2 GSX2 HES1 HES4 HIF1A HINFP HMG20B HMGA1 HMX1 HMX2 HMX3 HNF1A HOMEZ HOXA11 HOXA13 HOXA7 HOXA9 HOXB6 HOXB7 HOXB8 HOXB9 HOXC10 HOXC11 HOXC12 HOXC13 HOXC6 HOXC9 HOXD1 HOXD10 HOXD11 HOXD12 HOXD4 HOXD9 HSFY1 HSFY2 ID3 ID4 IRF5 IRF6 KDM2B KLF10 KLF11 KLF13 KLF14 KLF15 KLF16 KLF2 KLF4 KLF5 KLF6 KLF7 KLF9 KMT2A LEF1 LHX3 LHX6 LHX8 LIN54 LMO2 LMX1A LMX1B MBD2 MECOM MECP2 MESP1 MESP2 MIXL1 MLX MLXIPL MNX1 MTF1 MYBL1 MYBL2 MYCN MYOD1 MYRF NANOG NFAT5 NFATC1 NFATC3 NFATC4 NFYA NFYB NFYC NR0B1 NR2C2 NRF1 ONECUT1 ONECUT2 ONECUT3 OSR1 OSR2 OTX1 OTX2 PATZ1 PAX7 PBX1 PBX2 PBX3 PBX4 PITX1 PITX3 POU2F1 POU3F1 POU3F2 POU3F3 POU6F1 PRDM16 PRDM4 PROP1 PROX1 PURA RFX1 RFX2 RFX3 RFX4 RFX7 RFX8 RREB1 RUNX3 SCRT1 SCRT2 SIX1 SIX2 SIX4 SIX5 SIX6 SMAD5 SMARCC2 SNAI1 SNAI2 SNAI3 SOHLH2 SOX10 SOX11 SOX12 SOX15 SOX18 SOX2 SOX21 SOX3 SOX30 SOX4 SOX5 SOX6 SOX7 SOX9 SP1 SP2 SP3 SP4 SP5 SP6 SP7 SP8 SP9 SPDEF SPZ1 SRY STAT4 STAT5A STAT5B TBPL2 TBX15 TBX18 TBX22 TBX4 TBX5 TCF3 TCF4 TCF7 TCF7L1 TCF7L2 TCFL5 TERF2 TET1 TFAP2D TFDP1 TFDP2 TFDP3 TFE3 TWIST1 USF1 VAX1 VENTX VTN WT1 YY1 YY2 ZBED1 ZBTB1 ZBTB14 ZBTB33 ZBTB4 ZBTB47 ZBTB7A ZBTB7B ZBTB7C ZEB1 ZFP42 ZHX1 ZIC4 ZIC5 ZKSCAN1 ZNF143 ZNF148 ZNF202 ZNF219 ZNF232 ZNF281 ZNF32 ZNF35 ZNF384 ZNF652 ZNF713 ZNF740 ZNF784

Column: 12864_2025_12285_MOESM5_ESM.xlsx-G_Memory_CD4_T-gene
Genes (300): AIRE AP5Z1 ARID2 ARID3A ARID3B ARID3C ARID5B ARNT ARX ATF1 ATF2 ATF3 ATF7 ATOH8 BARHL2 BARX1 BHLHE40 BHLHE41 BMAL1 BMAL2 BPTF CDX1 CDX4 CEBPZ CENPB CPEB1 CREB1 CREB3 CREB3L3 CREB3L4 CREB5 CRX CTCF CTCFL CUX1 CUX2 CXXC1 DNMT1 DUX4 E2F1 E2F2 E2F3 E2F4 E2F5 E2F6 E2F7 E2F8 E4F1 EGR1 EGR2 EGR3 EGR4 EHF ELF1 ELF4 ELK1 ELK3 ELK4 EPAS1 ERF ERG ETS1 ETV1 ETV2 ETV3 ETV4 ETV5 FEV FIGLA FLI1 FOXA3 FOXB1 FOXB2 FOXC1 FOXC2 FOXD1 FOXD2 FOXD3 FOXD4 FOXD4L1 FOXD4L3 FOXD4L4 FOXD4L5 FOXD4L6 FOXE1 FOXE3 FOXF1 FOXF2 FOXG1 FOXI1 FOXI2 FOXJ1 FOXJ2 FOXJ3 FOXK1 FOXK2 FOXL2 FOXM1 FOXN2 FOXN3 FOXO1 FOXO3 FOXO4 FOXO6 FOXP1 FOXP2 FOXP3 FOXP4 FOXQ1 FOXS1 FUBP1 GABPA GATA1 GATA2 GATA3 GATA4 GATA5 GATA6 GMEB1 GRHL1 HES4 HINFP HMG20B HMX1 HMX2 HMX3 HNF1A HOMEZ HOXA11 HOXA7 HOXA9 HOXB6 HOXB7 HOXB8 HOXB9 HOXC10 HOXC11 HOXC12 HOXC13 HOXC6 HOXC9 HOXD10 HOXD11 HOXD12 HOXD4 HOXD9 HSFY1 HSFY2 ID3 ID4 IRF2 IRF5 IRF6 IRF8 IRF9 KLF10 KLF11 KLF13 KLF14 KLF15 KLF16 KLF2 KLF4 KLF5 KLF6 KLF7 KMT2A LEF1 LHX6 LHX8 LIN54 LMO2 LMX1A LMX1B MBD2 MECOM MECP2 MESP1 MESP2 MIXL1 MLX MLXIPL MNX1 MTF1 MYBL1 MYBL2 MYCN MYOD1 NANOG NFATC1 NFATC4 NFYA NFYB NFYC NR1D1 NR1D2 NR2C2 NRF1 ONECUT1 ONECUT2 ONECUT3 OTX1 PATZ1 PAX7 PBX1 PBX2 PBX3 PBX4 PDX1 POU3F3 POU4F1 POU6F1 PRDM16 PROP1 RFX1 RFX2 RFX3 RFX4 RFX7 RFX8 RORA RORC RREB1 RUNX2 RUNX3 SCRT1 SIX1 SIX2 SIX4 SIX5 SIX6 SMAD5 SMARCC2 SNAI1 SNAI2 SNAI3 SOHLH2 SOX11 SOX18 SOX3 SOX30 SOX5 SOX6 SP1 SP2 SP3 SP4 SP5 SP6 SP7 SP8 SP9 SPDEF SRY TBPL2 TBX15 TBX18 TBX22 TBX4 TBX5 TCF3 TCF4 TCF7 TCF7L1 TCF7L2 TCFL5 TFDP1 TFDP2 TFDP3 TFE3 TFEB TWIST1 USF1 VAX1 VENTX VTN WT1 YY1 YY2 ZBED1 ZBTB1 ZBTB14 ZBTB33 ZBTB47 ZBTB7A ZBTB7B ZEB1 ZFHX2 ZFP42 ZIC4 ZKSCAN1 ZNF143 ZNF219 ZNF281 ZNF35 ZNF384 ZNF652 ZNF713 ZNF740 ZNF784

Column: 12864_2025_12285_MOESM5_ESM.xlsx-H_Effector_CD8_T-gene
Genes (483): AHR AHRR AIRE ALX1 ALX3 AP5Z1 AR ARID2 ARID3A ARID3B ARID3C ARID5B ARNT ARNT2 ARX ATF1 ATF2 ATF3 ATF6 ATF6B ATF7 ATOH8 BARHL1 BARHL2 BARX1 BATF3 BHLHE40 BHLHE41 BMAL1 BMAL2 BPTF BRCA1 CBFB CDC5L CDX1 CDX2 CDX4 CENPB CPEB1 CREB1 CREB3 CREB3L3 CREB3L4 CREB5 CREM CRX CTCF CTCFL CUX1 CUX2 CXXC1 DMBX1 DMRT2 DMRTC2 DNMT1 DPRX DRGX DUX4 E2F1 E2F2 E2F3 E2F4 E2F5 E2F6 E2F7 E2F8 E4F1 EGR1 EGR2 EGR3 EGR4 EHF ELF1 ELF4 ELK1 ELK3 ELK4 EMX1 EMX2 EOMES EPAS1 ERF ERG ETS1 ETV1 ETV2 ETV3 ETV4 ETV5 ETV7 EVX1 FEV FEZF1 FEZF2 FIGLA FLI1 FOXA1 FOXA2 FOXA3 FOXB1 FOXB2 FOXC1 FOXC2 FOXD1 FOXD2 FOXD3 FOXD4 FOXD4L1 FOXD4L3 FOXD4L4 FOXD4L5 FOXD4L6 FOXE1 FOXE3 FOXF1 FOXF2 FOXG1 FOXI1 FOXI2 FOXJ1 FOXJ2 FOXJ3 FOXK1 FOXK2 FOXL1 FOXL2 FOXM1 FOXN2 FOXN3 FOXO1 FOXO3 FOXO4 FOXO6 FOXP1 FOXP2 FOXP3 FOXP4 FOXQ1 FOXS1 FUBP1 GABPA GATA1 GATA2 GATA3 GATA4 GATA5 GATA6 GBX1 GCM1 GCM2 GLI2 GLI3 GLIS1 GLIS2 GLIS3 GMEB1 GRHL1 GSC GSX1 GSX2 HES1 HES4 HESX1 HIC1 HIF1A HINFP HLTF HLX HMBOX1 HMG20B HMGA1 HMGA2 HMX1 HMX2 HMX3 HNF1A HNF1B HOMEZ HOXA1 HOXA11 HOXA4 HOXA7 HOXA9 HOXB13 HOXB2 HOXB6 HOXB7 HOXB8 HOXB9 HOXC10 HOXC11 HOXC12 HOXC13 HOXC6 HOXC8 HOXC9 HOXD1 HOXD10 HOXD11 HOXD12 HOXD13 HOXD4 HOXD8 HOXD9 HSFY1 HSFY2 ID3 ID4 IRF2 IRF3 IRF5 IRF6 IRF7 IRF8 IRF9 IRX4 IRX6 ISL1 ISL2 ISX KDM2B KLF10 KLF11 KLF13 KLF14 KLF15 KLF16 KLF2 KLF3 KLF4 KLF5 KLF6 KLF7 KLF8 KLF9 KMT2A LBX2 LEF1 LHX1 LHX2 LHX3 LHX4 LHX5 LHX6 LIN54 LMO2 LMX1A LMX1B LYL1 MAFB MBD2 MECOM MECP2 MEF2C MEIS2 MEIS3 MEOX1 MESP1 MESP2 MGA MIXL1 MLX MLXIP MLXIPL MNT MNX1 MSC MTF1 MYBL1 MYBL2 MYCN MYF6 MYOD1 MYOG NANOG NFAT5 NFATC1 NFATC2 NFATC3 NFATC4 NHLH1 NHLH2 NKX1-2 NOBOX NOTO NPAS1 NPAS3 NR0B1 NR1D1 NR1D2 NR2C2 NR2E3 NRF1 ONECUT1 ONECUT2 ONECUT3 OSR1 OTP OTX1 OVOL1 PATZ1 PAX3 PAX4 PAX6 PAX7 PBX1 PBX2 PBX4 PDX1 PHOX2A PHOX2B PKNOX1 PKNOX2 PLAGL1 POU2F1 POU2F2 POU2F3 POU3F1 POU3F2 POU3F3 POU3F4 POU4F1 POU4F2 POU4F3 POU5F1B POU6F1 PRDM16 PROP1 PRRX1 PRRX2 PURA RAX RAX2 REST RFX1 RFX2 RFX3 RFX4 RFX7 RFX8 RORA RORC RREB1 RUNX1 RUNX2 RUNX3 SCRT1 SCRT2 SHOX SIM1 SIM2 SIX1 SIX2 SIX3 SIX4 SIX5 SIX6 SMAD2 SMAD3 SMAD5 SMARCC2 SNAI1 SNAI2 SNAI3 SOHLH2 SOX10 SOX11 SOX12 SOX14 SOX15 SOX17 SOX18 SOX2 SOX21 SOX3 SOX30 SOX4 SOX5 SOX6 SOX7 SP1 SP2 SP3 SP4 SP5 SP6 SP7 SP8 SP9 SPDEF SPZ1 SREBF1 SREBF2 SRY TBP TBPL2 TBR1 TBX1 TBX10 TBX15 TBX18 TBX19 TBX2 TBX20 TBX21 TBX22 TBX3 TBX4 TBX5 TBXT TCF12 TCF23 TCF3 TCF4 TCF7 TCF7L1 TCF7L2 TCFL5 TERF2 TET1 TFAP2A TFAP2D TFAP2E TFDP1 TFDP2 TFDP3 TFE3 TFEB TGIF1 TGIF2 TGIF2LX TGIF2LY THAP1 TLX1 TLX3 TWIST1 TWIST2 USF1 VAX1 VAX2 VENTX VSX2 VTN WT1 YY1 YY2 ZBED1 ZBTB1 ZBTB14 ZBTB3 ZBTB33 ZBTB4 ZBTB47 ZBTB7A ZBTB7B ZBTB7C ZEB1 ZFHX2 ZFP42 ZFX ZIC1 ZIC2 ZIC4 ZIC5 ZKSCAN1 ZNF143 ZNF202 ZNF219 ZNF281 ZNF32 ZNF35 ZNF350 ZNF384 ZNF524 ZNF652 ZNF691 ZNF713 ZNF740 ZNF75A ZNF75D ZNF784 ZSCAN16 ZSCAN4

Column: 12864_2025_12285_MOESM5_ESM.xlsx-I_NK-gene
Genes (365): AHR AHRR AIRE AP5Z1 ARID2 ARID3A ARID3B ARID3C ARID5B ARX ASCL1 ASCL2 ATF1 ATF3 ATF6 ATF6B BARHL1 BARHL2 BARX1 BPTF BRCA1 CBFB CDC5L CDX1 CDX2 CDX4 CEBPZ CENPB CLOCK CPEB1 CREB1 CREB3 CREB3L3 CREB3L4 CREM CTCF CTCFL CUX1 CXXC1 DMRT2 DMRTC2 DNMT1 E2F1 E2F3 E2F4 E2F5 E2F6 E4F1 EGR1 EGR2 EGR3 EGR4 EHF ELF1 ELF4 ELK1 ELK3 ELK4 EMX1 EN1 EN2 EOMES EPAS1 ERF ERG ETS1 ETV1 ETV2 ETV3 ETV4 ETV5 ETV7 FERD3L FEV FEZF1 FEZF2 FIGLA FLI1 FOXA1 FOXA2 FOXA3 FOXB1 FOXB2 FOXC1 FOXC2 FOXD1 FOXD2 FOXD3 FOXD4 FOXD4L1 FOXD4L3 FOXD4L4 FOXD4L5 FOXD4L6 FOXE1 FOXE3 FOXF1 FOXF2 FOXG1 FOXH1 FOXI1 FOXI2 FOXJ1 FOXJ2 FOXJ3 FOXK1 FOXK2 FOXL1 FOXL2 FOXM1 FOXN2 FOXN3 FOXO1 FOXO3 FOXO4 FOXO6 FOXP1 FOXP2 FOXP3 FOXP4 FOXQ1 FOXS1 FUBP1 GABPA GATA1 GATA2 GATA3 GATA4 GATA5 GATA6 GCM1 GCM2 GLI2 GLI3 GLIS2 GMEB1 HES1 HES4 HESX1 HINFP HMBOX1 HMG20B HMX1 HMX2 HMX3 HNF1A HOMEZ HOXA1 HOXA11 HOXA4 HOXA9 HOXB2 HOXB6 HOXB7 HOXB8 HOXB9 HOXC10 HOXC11 HOXC12 HOXC6 HOXC9 HOXD1 HOXD10 HOXD11 HOXD12 HOXD4 HOXD9 ID3 ID4 IRF2 IRF3 IRF5 IRF6 IRF8 IRF9 IRX1 IRX3 ISL1 ISX KDM2B KLF16 KLF6 KLF8 KLF9 KMT2A LEF1 LHX8 LHX9 LIN54 LMX1A LMX1B LYL1 MAFB MBD2 MECOM MECP2 MEIS1 MEIS2 MEIS3 MESP1 MESP2 MGA MLX MLXIP MSC MTF1 MYBL1 MYBL2 MYCN MYF6 MYOD1 NFATC1 NFATC2 NFATC3 NFATC4 NFYA NFYB NFYC NHLH1 NHLH2 NKX1-2 NOBOX NR1D1 NR1D2 NR2C2 NRF1 ONECUT1 ONECUT2 ONECUT3 OSR1 OTP OTX1 PAX3 PAX6 PAX7 PBX1 PBX2 PBX3 PBX4 PKNOX1 PKNOX2 POU2F3 POU3F1 POU3F3 POU4F1 POU4F2 POU4F3 POU5F1B POU6F1 PRDM16 RAX2 RFX2 RFX3 RFX4 RFX7 RORA RORB RORC RREB1 RUNX1 RUNX2 RUNX3 SCRT1 SCX SHOX SHOX2 SIX3 SIX4 SIX6 SMAD2 SMAD3 SMAD5 SNAI2 SNAI3 SOHLH2 SOX10 SOX11 SOX15 SOX17 SOX18 SOX2 SOX21 SOX3 SOX5 SOX6 SOX7 SP2 SP4 SPDEF SREBF1 SREBF2 SRY TBP TBPL2 TBR1 TBX1 TBX10 TBX15 TBX18 TBX19 TBX2 TBX20 TBX21 TBX22 TBX3 TBX4 TBX5 TBXT TCF15 TCF23 TCF3 TCF4 TCF7 TCF7L1 TCF7L2 TCFL5 TFAP2D TFDP1 TFDP2 TFDP3 TGIF1 TGIF2 TGIF2LX TGIF2LY THAP1 TWIST1 TWIST2 VAX1 VENTX VTN WT1 YY1 YY2 ZBED1 ZBTB14 ZBTB33 ZBTB4 ZBTB47 ZBTB49 ZBTB7A ZBTB7B ZBTB7C ZEB1 ZFP42 ZFX ZIC1 ZIC2 ZIC4 ZIC5 ZKSCAN1 ZNF202 ZNF219 ZNF274 ZNF281 ZNF35 ZNF384 ZNF524 ZNF652 ZNF713 ZNF740 ZNF75A ZNF75D ZNF784 ZSCAN16 ZSCAN4

Column: 12864_2025_12285_MOESM5_ESM.xlsx-J_DNT-gene
Genes (353): AIRE AP5Z1 ARID2 ARID3A ARID3B ARID3C ARID5B ARNT ARNT2 ATF1 ATF2 ATF3 ATF6 ATF7 ATOH1 ATOH8 BATF3 BHLHE40 BHLHE41 BMAL1 BMAL2 BPTF CBFB CDC5L CDX1 CDX4 CENPB CPEB1 CREB1 CREB3 CREB3L1 CREB3L2 CREB3L3 CREB3L4 CREB5 CREM CRX CTCF CTCFL CUX1 CXXC1 DMRTC2 DNMT1 E2F1 E2F2 E2F3 E2F4 E2F5 E2F6 E2F7 E2F8 E4F1 EGR1 EGR2 EGR3 EGR4 EHF ELF1 ELF3 ELF4 ELK1 ELK3 ELK4 EOMES EPAS1 ERF ERG ETS1 ETV1 ETV2 ETV3 ETV4 ETV5 ETV7 FEV FEZF1 FEZF2 FIGLA FLI1 FOXA2 FOXA3 FOXB1 FOXB2 FOXC1 FOXD1 FOXD3 FOXD4 FOXD4L1 FOXD4L3 FOXD4L4 FOXD4L5 FOXD4L6 FOXE1 FOXE3 FOXF1 FOXF2 FOXG1 FOXI1 FOXI2 FOXJ1 FOXJ2 FOXJ3 FOXK1 FOXK2 FOXL2 FOXM1 FOXN2 FOXN3 FOXO1 FOXO3 FOXO4 FOXO6 FOXP1 FOXP2 FOXP3 FOXP4 FOXQ1 FOXS1 FUBP1 GABPA GATA1 GATA2 GATA3 GATA4 GATA5 GATA6 GCM2 GLI2 GLI3 GLIS2 GLIS3 GMEB1 GRHL1 HES2 HES4 HEYL HINFP HLTF HMBOX1 HMG20B HMX1 HMX2 HMX3 HNF1A HOMEZ HOXA11 HOXA9 HOXB6 HOXB7 HOXB8 HOXB9 HOXC10 HOXC11 HOXC12 HOXC9 HOXD10 HOXD11 HOXD12 HOXD4 ID1 ID2 ID3 ID4 IRF2 IRF3 IRF5 IRF6 IRF8 IRF9 KDM2B KLF10 KLF11 KLF13 KLF14 KLF15 KLF16 KLF2 KLF3 KLF4 KLF5 KLF6 KLF7 KLF8 KLF9 KMT2A LBX2 LEF1 LHX6 LIN54 LMO2 LMX1A LMX1B MAX MBD2 MECOM MEIS2 MEIS3 MESP1 MESP2 MGA MLX MLXIP MLXIPL MNT MTF1 MXI1 MYBL1 MYBL2 MYC MYCL MYCN MYOD1 NFATC1 NFATC3 NFATC4 NFKB2 NPAS2 NR1D1 NR1D2 NR2C2 NRF1 ONECUT1 ONECUT2 ONECUT3 OTX1 OVOL1 PATZ1 PAX6 PBX2 PBX4 PKNOX1 PKNOX2 PLAGL1 POU3F3 POU4F1 POU4F2 POU4F3 POU6F1 PRDM16 PROP1 PURA RARG RFX1 RFX2 RFX4 RFX7 RFX8 RORA RORB RORC RREB1 RUNX1 RUNX2 RUNX3 SCRT1 SCRT2 SIX1 SIX2 SIX4 SIX6 SMAD5 SNAI1 SNAI2 SNAI3 SOHLH2 SOX15 SOX18 SOX3 SOX5 SOX6 SOX7 SP1 SP2 SP3 SP4 SP5 SP6 SP7 SP8 SP9 SPDEF SPZ1 SREBF1 SRY STAT5A STAT5B TBPL2 TBR1 TBX1 TBX10 TBX15 TBX18 TBX19 TBX2 TBX20 TBX21 TBX22 TBX3 TBX4 TBX5 TBXT TCF23 TCF3 TCF4 TCF7 TCF7L1 TCF7L2 TCFL5 TFDP1 TFDP2 TFDP3 TFE3 TFEB TFEC TGIF1 TGIF2 TGIF2LX TGIF2LY TWIST1 USF1 USF2 VTN WT1 YY1 YY2 ZBED1 ZBTB1 ZBTB14 ZBTB33 ZBTB4 ZBTB7A ZBTB7B ZBTB7C ZEB1 ZFHX2 ZFP42 ZIC1 ZIC2 ZIC4 ZIC5 ZKSCAN1 ZNF148 ZNF202 ZNF219 ZNF281 ZNF282 ZNF35 ZNF384 ZNF524 ZNF713 ZNF740 ZNF784 ZSCAN16

Column: 12864_2025_12285_MOESM5_ESM.xlsx-K_cDC-gene
Genes (214): AR ARID2 ARNT2 ASCL1 ASCL2 ATF5 ATF6B ATOH1 BACH1 BACH2 BATF BCL11A BCL11B BCL6 BCL6B BHLHA15 CBFB CIC CREB3L1 EBF1 ELF2 ELF3 ELF5 EP300 ESR1 ESR2 ESRRA ESRRG ETS2 ETV6 ETV7 FERD3L FEZF1 FEZF2 FOS FOSB FOSL1 FOSL2 GLI1 GLI3 HAND1 HAND2 HIC1 HIC2 HIVEP1 HIVEP2 HIVEP3 HLTF HNF4A HNF4G HOXA4 HOXA5 HOXB4 HOXC5 HOXD9 HSF1 HSF4 IKZF1 IKZF4 INSM1 IRF1 IRF2 IRF3 IRF4 IRF5 IRF7 IRF8 IRF9 IRX5 JDP2 JUN JUNB JUND KLF1 KLF12 KLF3 LYL1 MAFA MAFK MAZ MEF2A MEIS1 MYC MYF5 MYOG MZF1 NEUROD1 NEUROD2 NEUROD4 NEUROD6 NEUROG2 NFAT5 NFATC1 NFE2 NFE2L1 NFE2L2 NFE2L3 NFIA NFIB NFIX NFKB1 NFKB2 NHLH1 NHLH2 NR1H2 NR1H3 NR1I2 NR1I3 NR2C1 NR2F1 NR2F2 NR2F6 NR3C1 NR3C2 NR4A1 NR5A1 NR5A2 NR6A1 OLIG1 OLIG3 OSR1 PATZ1 PAX8 PGR PLAG1 POU1F1 POU6F2 PPARD PPARG PRDM1 PRDM4 PTF1A PURA RARA RARG RBPJ REL RELA RELB REST RFX2 RFX3 RFX4 RFX5 RFX6 RFX7 RFX8 RUNX1 RUNX2 RUNX3 SMAD1 SMAD2 SMAD3 SMAD4 SMAD9 SMARCC1 SOX13 SOX8 SOX9 SPI1 SPIB SPIC SRF STAT1 STAT2 STAT3 STAT4 STAT6 TBX2 TBX3 TCF12 TCF21 TEAD1 TEAD4 TFAP2A TFAP2B TFAP2C TFAP2E TFAP4 TFCP2 TFCP2L1 THAP1 THRA THRB TP53 TP63 TP73 TWIST2 UBP1 VDR XBP1 YBX1 ZBTB12 ZBTB18 ZBTB42 ZFX ZIC2 ZIC3 ZKSCAN3 ZKSCAN4 ZNF263 ZNF274 ZNF282 ZNF350 ZNF354C ZNF410 ZNF423 ZNF589 ZNF683 ZNF691 ZNF75A ZNF75D ZNF76 ZSCAN10

Column: 12864_2025_12285_MOESM5_ESM.xlsx-L_pDC-gene
Genes (430): AHR AHRR AIRE ALX1 ARID2 ARID3A ARID3B ARID3C ARID5B ARNT2 ASCL1 ASCL2 ATF5 ATOH1 ATOH7 ATOH8 BARX2 BCL11A BCL11B BCL6 BCL6B BHLHA15 BHLHE22 BHLHE23 BPTF CBFB CDX1 CDX2 CEBPZ CLOCK CPEB1 CREB3L2 CTCF CTCFL CXXC1 DLX1 DMBX1 DMRT2 DMRT3 DMRTC2 DNMT1 E2F1 E2F2 E2F3 E2F4 E2F5 E2F6 E2F7 E2F8 EBF1 EGR1 EGR2 EGR3 EGR4 ELF1 ELF2 ELF5 EMX1 EMX2 EN2 ENO1 EP300 EPAS1 ETS2 ETV6 ETV7 EVX1 FERD3L FEZF1 FEZF2 FIGLA FOXA2 FOXA3 FOXB2 FOXD2 FOXD3 FOXE1 FOXF1 FOXH1 FOXI1 FOXI2 FOXJ2 FOXK2 FOXM1 FOXO4 FOXQ1 FOXS1 GATA1 GBX1 GCM1 GCM2 GLI1 GLI2 GLI3 GLIS1 GLIS2 GLIS3 GRHL1 GSC GSC2 HAND1 HAND2 HES2 HES5 HESX1 HEY1 HEY2 HEYL HIF1A HIVEP1 HIVEP2 HIVEP3 HLTF HLX HMBOX1 HMG20B HMGA2 HOMEZ HOXA1 HOXA13 HOXA4 HOXB2 HOXB3 HOXB5 HOXB7 HOXB8 HOXC11 HOXC12 HOXC6 HOXC8 HOXC9 HOXD1 HOXD10 HOXD12 HOXD4 HOXD9 HSF1 HSF2 ID1 ID2 ID3 ID4 IKZF1 IKZF4 INSM1 IRF1 IRF2 IRF3 IRF4 IRF5 IRF6 IRF7 IRF8 IRF9 ISL1 ISL2 KLF12 KLF15 KLF16 KLF3 KLF5 KLF6 KLF9 KMT2A LBX1 LBX2 LHX1 LHX2 LHX3 LHX4 LHX5 LHX6 LHX8 LIN54 LMO2 LMX1A LMX1B LYL1 MAFA MAX MAZ MECOM MECP2 MEF2A MEF2B MEF2C MEF2D MEIS1 MEIS2 MEIS3 MEOX1 MEOX2 MESP1 MESP2 MLXIP MNT MSC MTF1 MXI1 MYB MYBL2 MYC MYCL MYCN MYF5 MYF6 MYOD1 MYOG MYRF MZF1 NANOG NEUROD1 NEUROD2 NEUROD4 NEUROD6 NEUROG1 NEUROG2 NEUROG3 NFAT5 NFATC1 NFATC2 NFATC3 NFATC4 NFIC NFKB1 NFKB2 NFYA NFYB NFYC NHLH1 NHLH2 NKX1-2 NOTO NPAS2 NR0B1 NR3C2 OLIG1 OLIG2 OLIG3 OSR1 OSR2 OTP OTX1 OVOL1 PATZ1 PAX4 PAX6 PBX2 PBX4 PDX1 PHOX2A PHOX2B PKNOX1 PKNOX2 PLAG1 PLAGL1 POU2F2 POU3F1 POU3F2 POU5F1 POU6F1 POU6F2 PRDM1 PRDM16 PRDM4 PROP1 PROX1 PTF1A PURA RBPJ REL RELA RELB REST RFX1 RFX2 RFX3 RFX4 RFX5 RFX6 RFX7 RFX8 RHOXF1 RREB1 RUNX1 RUNX2 RUNX3 SCRT1 SCRT2 SCX SIX1 SIX2 SIX3 SIX4 SIX5 SIX6 SMAD1 SMAD2 SMAD3 SMAD5 SMARCC2 SNAI1 SNAI2 SNAI3 SOHLH2 SOX10 SOX13 SOX17 SOX21 SOX3 SOX4 SOX7 SOX8 SOX9 SP1 SP2 SP3 SP4 SP7 SP8 SP9 SPI1 SPIB SPIC SPZ1 SRF SRY STAT1 STAT2 STAT3 STAT5A TAL1 TAL2 TBP TBPL2 TBX15 TBX18 TBX2 TBX22 TBX3 TBX4 TBX5 TBXT TCF12 TCF15 TCF21 TCF23 TCF3 TCF4 TEAD1 TEAD4 TERF2 TET1 TFAP2A TFAP2B TFAP2C TFAP2D TFAP2E TFAP4 TFCP2 TFCP2L1 TFDP1 TFDP2 TFDP3 TGIF1 TGIF2 TGIF2LX TGIF2LY THAP1 TLX1 TLX3 TWIST1 TWIST2 UBP1 VAX1 VAX2 VSX1 VSX2 VTN WT1 YBX1 YY2 ZBTB1 ZBTB12 ZBTB14 ZBTB18 ZBTB33 ZBTB4 ZBTB42 ZBTB7A ZBTB7B ZBTB7C ZEB1 ZFX ZIC1 ZIC2 ZIC3 ZIC4 ZIC5 ZKSCAN1 ZKSCAN3 ZKSCAN4 ZNF143 ZNF148 ZNF202 ZNF219 ZNF232 ZNF263 ZNF274 ZNF281 ZNF282 ZNF32 ZNF35 ZNF350 ZNF354C ZNF384 ZNF410 ZNF423 ZNF589 ZNF683 ZNF691 ZNF713 ZNF740 ZNF75A ZNF75D ZNF76 ZNF784 ZSCAN10 ZSCAN16 ZSCAN4
